Paper: PMC4166696
Source: Rummagene, which extracts columns of genes from supplementary tables. Genes are given as human symbols even where the study used another organism, and not in the table's order.

Column: path0231-0158.pdf-1-Unnamed_1
Genes (16): RCC1, RAB9A, GRK2, IGSF3, UBR5, RARS1, VCL, KIAA1217, MIA2, GTF2I, RANBP9, CCAR2, ANAPC1, NCAPD2, GTF2H3, ENSA

Column: path0231-0158.pdf-1-Unnamed_2
Genes (16): MAD1L1, PRPF3, CDKAL1, GGT1, DDX55, ABCC8, AADACL2, EGFL6, RGPD3, IGHMBP2, CLIP2, SORBS3, ZNF423, UBE2D2, FCN1, PSMA3

Column: path0231-0158.pdf-1-Unnamed_3
Genes (15): ANAPC1, VCL, NCAPD2, ENSA, UBR5, GTF2H3, CCAR2, RANBP9, RCC1, KIAA1217, IGSF3, RAB9A, MIA2, GRK2, RARS1

Column: path0231-0158.pdf-1-Unnamed_4
Genes (16): DDX55, EGFL6, PRPF3, MAD1L1, SORBS3, ZNF423, AADACL2, GGT1, KIAA1217, PSMA3, RGPD3, CDKAL1, ABCC8, IGHMBP2, UBE2D2, CLIP2
